Paper: PMC8479791
Gene lists read by software from the paper's tables and supplementary files (Rummagene). Names were converted to human gene symbols, whatever the organism studied; row order is not kept.

Column: mmc6.xlsx-Meningioma-Unnamed_1
Caption: genes (Figure 7A), including 201 that were identified in at least two melanoma samples (**Table S5**)  Table S5. Recurrently identified cancer-associated antigen source genes, related to Figures 7 and S7
Genes (167): SLC6A20, NAA80, TRDMT1, ANKRD35, ALPK3, FPR2, CCL14, SEMA3B, THBS3, GJB6, KIAA1755, PRICKLE4, ADGRL3, CPXM2, COL7A1, DACT2, NPR2, SAMD15, FMN1, DOK5, CCDC8, SDC2, ECM2, ECRG4, GASK1A, GARIN1B, FSTL4, EPHA2, POLR3GL, TEAD3, PTPN21, CCDC191, SEMA3C, MRAS, PLXDC1, TIGD1, GXYLT2, CLMP, PRODH, HFE, PTPRU, BPGM, CENPV, CMTM7, NALCN, TUB, CX3CL1, MSRB3, GLB1L2, ANO2, C1QTNF2, TEAD2, FLRT2, USP21, RPS6KL1, LRP1B, ITGBL1, ZNF524, ADRA1D, JAZF1, SNPH, CTHRC1, NECAB1, SYNDIG1, CCKAR, PTN, BEST1, SNX33, SPATA6, REEP1, CCDC30, HHIP, PEAK3, SAYSD1, EBAG9, POLR1G, ANKS3, ADGRG6, LRP11, MYORG, CHRNB3, COL8A1, KIRREL1, FBXL2, FGFRL1, DNAH14, GAL3ST4, NPW, ZMAT5, HES5, CHSY3, BAIAP3, PDZD4, RNF170, PDGFRL, CLEC3B, TNFSF12, LRFN3, NMNAT2, B3GLCT, BDP1, ECEL1, ADORA3, BOC, KLF15, PNMA2, GMCL1, VSTM4, CA14, PRSS35, LPAR3, TNRC6C, ADAMTSL1, RAB40B, LRRC34, FIBIN, DNAI4, PGF, SULT1C4, WNT3, RNF220, OSR1, SIGLEC8, SFRP4, MPZL2, NEK11, NECTIN3, NKD1, JAM3, FOXD3, HSPBAP1, GPR34, MN1, SRL, SCHIP1, PLCD4, FSTL1, ISLR, FAM8A1, ZNF423, BACE2, KIAA1210, FOXI2, UNC5C, SLC16A14, TIGD7, TIGD4, VASH1, KCNS1, COL8A2, WNT6, RHOD, OMD, CCDC170, GPX7, PRDM16, EFS, ZBTB8A, TIMM22, FAM43B, STRA6, SPEF2, SMOC1, NEURL1B, OLR1, LRRC37A2, FOXG1

Column: mmc6.xlsx-Melanoma-Unnamed_1
Genes (198): IRX6, FAM234B, SAYSD1, COL7A1, SLC24A4, MMP15, AADAT, FIGN, FAM234A, FOXD3, SEMA3B, ENTREP1, CSAG1, TEAD3, LIF, TIMM22, NTM, PTPRU, SEMA3C, SOX13, TMEM107, TCAIM, SPHK1, PMEL, BACE2, FOXG1, B3GLCT, FBXL2, ANKRD35, STK32A, TRIM51, COL5A3, MAGEA11, ROPN1B, PCDH7, ECEL1, PCGF3, ARHGAP39, PACRGL, VLDLR, FMN1, AVPI1, FLVCR2, USP21, LRP11, NANP, MMP3, SLITRK2, SOX6, CTAGE9, COA8, NEURL1B, DOK5, KLF15, SNX33, LRFN4, GMCL1, COL4A1, EPHA2, DCT, SLC45A2, FKBPL, SPATA6, FPR3, VPS37D, NGFR, KIAA1755, CYP26A1, TSPAN10, CCDC102B, GZMH, C10orf90, MAMLD1, SYNGR1, KLHL38, PAX3, NAGS, PLA2G2D, CA5B, SOSTDC1, DLL3, IL1RAP, CTAG1A, GPR143, CXCL3, SMIM12, KIRREL1, TYRP1, MAGEC1, DNASE2B, C4orf54, S1PR3, PNMA2, MLANA, CHRD, BEND5, TNRC6C, GAGE5, SECTM1, C1QTNF6, MAGEC2, VASH1, PAGE5, STRADB, TBC1D16, NOL3, TMEM144, MMP16, MAGEA10, JAZF1, GDF15, ECM2, BAIAP3, DNAH14, RCAN3, BRSK2, GPR158, FPR2, SFRP4, LDLRAD3, ST3GAL4, PLAU, IGSF3, DPEP3, ADORA3, PPARGC1A, ROPN1, GAL3ST4, GPRC5B, SMIM29, STRA6, POLR1G, TP53TG5, DNALI1, GXYLT2, EVA1A, ARPP21, RLBP1, UCN2, BTBD19, HSPBAP1, BEST1, HHIPL1, KIAA1549L, TRDMT1, ANGPTL4, SLC24A5, LPAR3, ITIH6, SNPH, ANGPT2, SLC49A3, TYR, CDCP1, CCNJ, METTL23, PTCHD4, RAB4A, CTHRC1, THEM4, FCRL2, CSGALNACT1, NSG1, FOXI2, LMLN, CLCN2, CYTL1, FAM20A, FOXB1, APOLD1, DUSP9, CA14, PLPP2, SCML4, CHSY3, TAMM41, NOL4L, ADGRG6, SEMA3E, HOXD13, TRMT9B, HTR2B, LYPD1, SORCS1, LRRC34, P4HA3, SOWAHC, TEAD2, ST3GAL6, PLXDC1, CXorf49, TSPOAP1, GORAB, SCMH1, BDP1, GPR34, ASB13, HES5

Column: mmc6.xlsx-Lymphoma-Unnamed_1
Genes (23): PAX6, ANKS3, ARG2, TMEM167B, BACH2, PHEX, PAXX, TMEM107, MROH7, FCRLB, BAIAP3, FCRL3, PLCZ1, LZTFL1, FCRL2, ALOX12B, TAS1R3, ASB13, GDF7, SERPINA9, KLHL14, TEAD2, ST3GAL4

Column: mmc6.xlsx-Glioblastoma-Unnamed_1
Genes (55): TEAD3, CT47A1, AGMO, KIRREL1, CPT1C, ANGPTL4, MEP1B, LMLN, ADAMTS3, GREM1, PDYN, FIGN, MINAR1, APOLD1, MEP1A, SLC15A1, CCDC102B, MTRES1, ADGRL3, GPRC5B, IFT22, PAX6, SOX21, PLCD4, OLR1, RFX4, PNMA2, SCHIP1, MUC17, COL7A1, VGLL2, BAIAP3, ASPHD1, NOL3, DDIT3, VLDLR, GPR37, SELENOP, SLC35E4, FAM181B, FLRT2, S1PR3, CTHRC1, PTGER1, PPP1R36, C2orf72, RORB, ADGRE3, PPARGC1A, HEPACAM, DNALI1, APC2, GRID1, NOL4L, COBL

Column: mmc6.xlsx-Leukemia-Unnamed_1
Genes (18): NKD2, NAA80, TCAIM, GMCL1, BEND5, PRSS57, NTSR1, CCDC194, NRN1, ERVH48-1, MBOAT1, SPATA7, RET, TP53TG5, CFP, SH2D4B, CCNA1, CLVS1

Column: mmc6.xlsx-OvarianCancer-Unnamed_1
Genes (45): SDC2, ANO8, SOX13, KLRG2, SPON1, DNAH14, PRAMEF18, CLDN7, COL7A1, FOXG1, CCIN, ACRBP, EDN2, POLR1G, RNF212, AQP2, CD200R1L, PCDH19, CCDC169, PTPRU, HHIP, HES7, CDH6, ULBP3, ALPK3, COBL, RHOD, CXCL3, LPAR3, MIPOL1, DUSP8, MRPL58, ADGRG2, ST6GALNAC5, FAM110C, KIRREL1, DCDC2, EDN1, FNDC10, LRP11, GPR143, EVA1A, EPHA1, ERVMER34-1, CDCP1

Column: mmc6.xlsx-BreastCancer-Unnamed_1
Genes (6): PGBD5, KLK8, CLDN7, RET, FMN1, NPW

Column: mmc4.xlsx-PSMLevel-HLA-I-Unnamed_6
Caption: cancer types and the recurrently identified cancer-specific PTM antigens, see also Figure S4 and **Table S3**  Table S3. HLA class I and class II cancer-associated PTM antigens, related to Figures 5 and S4
Genes (870): XRCC5, PGRMC2, RPL13A, RPL30, EEIG1, CALD1, KBTBD8, BAX, EPPK1, BLOC1S4, IPO7, CCT7, XDH, TLE5, HNRNPU, JUNB, APPL1, HNRNPA1, CBX5, SEC24C, CAVIN2, RARS1, TASOR2, RRM2, CSF1R, TRAM1, TFG, SCAMP1, KCNN3, SRRM2, MT-CO2, SCD, POLR2G, DAPP1, PDCD11, PTPN23, POLE2, KRTCAP2, B2M, AHCY, RPS9, CD44, DSP, COPA, IGSF6, SNRPC, LGALSL, SF3B5, CIRBP, JAK1, EIF3C, SPTBN1, KPNA2, HCFC1, TYMS, DDB1, FAM111B, USP7, LAS1L, SF3B2, LBR, DSG2, SOD1, IL2RG, HNRNPH3, ACLY, ACSL3, DMD, RALY, VAMP5, ZMYND11, ASCC3, EIF4E2, HSP90AA1, DMAC1, DPM1, HNRNPUL2, PSMA4, SNRPD3, SERPINB6, SRRM1, ITGB2, CAPRIN1, TOMM22, TRAFD1, LIPG, PHF6, RPS3A, NDUFA8, CPT1A, RANBP2, GFAP, WARS2, HNRNPD, AIF1L, JUP, SLC17A9, FZR1, NIP7, HMOX2, PCIF1, SARNP, EMC2, ANXA1, ATP6V1E1, RGS16, BCAP31, HMGCS1, LYZ, SCAF11, SEM1, HVCN1, SERPINB9, POTEF, ALOX5, AMOTL2, COX4I1, PRPF40A, MYLK, WRAP73, PSMD3, HLA-E, COX7C, BCHE, CD79B, TRIB1, PLK1, SEC23A, TYR, CASP14, TMEM100, TSC2, CHORDC1, KARS1, TXNIP, EEF1D, PLEKHA2, FAF1, HNRNPA2B1, BCL9L, CYSRT1, TPPP, CCNE2, GDI2, CSPG4, SLC25A32, VAT1, FAT1, TATDN1, UBR5, UBL5, TNS3, SNRPG, PPP1CB, RIOK3, CCT8, DOCK10, HINT3, PHB2, RPS24, MYL12B, APOB, TM2D3, BAG6, CLTA, RTN3, FTL, H4C1, RRM1, RFWD3, KHDRBS3, EDNRB, HBP1, ZNF207, RBM8A, ANAPC7, OSBPL11, CLCN3, SRSF10, ACSL5, BNIP3, MCM2, COX6B1, HIVEP2, FBXO34, C1QB, HNRNPF, CYFIP2, UBE2V2, HSPB8, KHDRBS1, DDX47, CNN2, KNG1, TOP1, GLB1L, PARN, KANK2, HNRNPA0, RACK1, RTN4, MGST3, ENO1, XRN2, ARPC5, DNAJB1, PPP2R5C, S100A8, FAM120A, ZMYND8, CIAO2B, PLK2, HOPX, SOX10, AFF3, MARF1, RASSF3, HDLBP, DYRK3, EIF4A3, LAYN, RPL3, VEPH1, BATF, ERC1, UTP20, SMIM8, CLK1, INTS14, ADD3, NUCLEOLIN, F13A1, ITIH5, RBM5, VPS35, AP5S1, KLHL6, BZW1, DAB2, POLA1, MID1, SEC62, PPP1R2, TPD52L2, MRPS17, SNRNP200, GPM6A, SMG1, SAMM50, SRP9, TMBIM6, EEF1B2, VPS50, ADD1, NAP1L4, DCP1A, RPS13, ABHD17C, YWHAQ, SMOX, WWTR1, ENG, EIF3I, RASSF2, CUL2, SETX, QRSL1, EIF4H, MDM2, PSMC1, TMSB10, CD79A, IFI6, PRKDC, SAMHD1, NES, CHTF8, EEF1G, TFRC, HSPA4, PTBP1, ARPC3, TAGLN2, FBXL20, STIP1, RAD18, ILF3, ACTB, HSPA14, IFT38, PCMT1, CDH13, DHFR, ZNFX1, HLA-B, UBR2, IFI16, DDOST, CD74, IL32, ARAP1, SNU13, PKM, TRIP10, TASOR, LIMD2, HIF1A, TUBA1C, OS9, VMA22, PPP2R3C, TAGLN, CRIP1, SPP1, HCK, XPO5, RPL7, CEP120, AHNAK, IFITM1, IRS2, ERCC5, CBX3, DAZAP1, SLIRP, GPR155, SAP18, TXNDC9, PYM1, TSG101, TLR9, KLHDC7B, ADA2, RPL12, PAK2, LARP1, PLEKHO1, SUN2, RPS5, KRT18, AFF4, GNG7, PPARG, MYADM, UTP11, CUL9, TES, PDCD6IP, DPYSL2, RNF20, PTPRZ1, SERPINA1, IRF7, DDX59, H2BC15, H1-2, ACSL4, ICAM5, PRAF2, SRSF1, NSDHL, ASCC1, NUS1, EIF4A1, PSME1, RPL23A, MYO10, RNPS1, IER5, NUDC, PRKAA1, PRDX2, POLDIP3, PLIN3, FUCA2, SMU1, CLU, CALML3, PCBP1, MATR3, VMA21, ENY2, RPL24, CNN1, HARS1, RPL28, TRA2A, PYGB, TIMM9, BLOC1S2, PSMC4, CNBP, CHD7, MYH14, PRKCB, VAPA, BTBD1, PLRG1, MARCKS, SREBF2, IQSEC1, CFL1, NUP210, ACTR3, CRYAB, P4HA2, FLNC, DDX42, HINT1, CDC6, SUPT16H, PCDH1, COL3A1, FAT4, PRPF8, ANXA2, SEC24A, ATPAF2, EIF3K, COL1A1, MCM5, THRAP3, SERPINH1, NONO, ESYT1, MYH9, DDIT4, STUM, NUP37, BMS1, OAS1, RBM7, RINT1, FRAS1, RPS18, TRIM33, ATP6V0D2, FCRLA, DCP1B, HTT, POLD2, GEMIN4, GYG2, POLK, FAR1, MTCH1, RUVBL1, CTSZ, ADA, USP9X, MAD2L2, DTWD1, WNK1, HNRNPM, JCHAIN, SKIC8, MRPL36, CLTB, ARHGAP31, MAGED2, YBX1, EIF3E, RANGAP1, DCTN5, FAM107B, EMC1, YAP1, TRIM21, PLG, LRBA, YBX3, BECN1, VAMP8, RGS5, ACAP1, NOL11, NEDD9, GNAI3, SUMO2, STARD7, CLNS1A, EIF3B, TMEM50A, RPS14, PPP6C, DCTN4, CHTOP, ZFAND3, UNC5C, RPL13, RBM39, HES4, SENP3, AMOTL1, CSDE1, TNFRSF17, SNAP29, HSPA2, RPL39, RPL37, CCND1, HNRNPK, KLF6, EXOC7, FOXM1, IMPDH2, RPL18A, HMGA1, ASXL2, CYP2A6, RNMT, H3C1, TIMM8B, CDCA3, ACTBL2, DDA1, BCAS2, NDRG2, PRMT5, AHCTF1, EPB41L2, LMNA, GPNMB, TRPC4AP, ELOB, TRIM2, TIA1, SPATS2L, NDUFA7, GAPDH, PSMD12, RUNX1, ATP5MK, INTS11, NRGN, S100A9, GAR1, SIX1, PIK3AP1, FUNDC2, PRMT1, TENT4B, H1-0, FUS, SLC26A6, SRSF7, SUPT20H, HBA1, CPSF1, RAD21, HSPE1, EIF3J, SF3B3, ATP5MG, NUP153, TRAPPC3, CAMTA1, STAM2, DOCK4, MNDA, FGA, SURF6, DNAJC7, RBM4, GNS, SRRT, CCT3, DMC1, CLCN7, LUC7L2, PSMD8, NASP, BLMH, VSTM2L, PPID, TYROBP, GPI, FLII, NDUFB9, RAI14, EIF2S2, DCAF7, NCOA7, NAT10, ADAR, PXK, SUCO, SNRNP70, ZC3HAV1, EDF1, HSP90B1, DHX9, BAZ2A, U2AF2, PTPN6, EIF4B, EEF2, SPTA1, FRG1, TRANK1, TM9SF4, ARHGDIB, ABCA13, CYP1B1, PNPLA8, HCLS1, RPL31, RBM47, UHRF1, FGG, TNRC6B, CKB, S100A11, BCLAF1, RPS7, IARS2, RUBCNL, NUTF2, BUD23, EHMT1, HNRNPUL1, RPTOR, AIF1, MAT2A, TGFBRAP1, ADISSP, DYNC2I2, GNG12, PRPF6, SF3B4, OSBPL9, EIF4G2, PLXNC1, ETNK1, PIK3CD, LIMS1, PTK2B, TOPORS, CTSS, PGK1, CAVIN3, BCAT1, RPL4, MBNL1, PYGL, ATP6V1A, COL12A1, CALM2, AHSA1, BCL2A1, ARCN1, TIMM13, LYSMD2, PABPC1, ATP6V1G1, ERH, NFE2L2, DDX1, BLK, RPS15, ZNF100, PTMA, HSH2D, EPRS1, DCPS, ZFP36L1, MCM6, OCLN, ANAPC16, SDC2, RUVBL2, ATP5ME, ZNF141, ECE1, NCAPD2, HNRNPL, RPL19, RPS28, STT3B, KEAP1, TMSB4X, TUBB4A, RPS20, ATP13A3, KIF3B, USP14, SERBP1, EIF3M, FOXJ3, BLNK, UBXN4, SFPQ, ST6GAL1, CAPZA1, FLYWCH2, MXRA8, RNF4, SPCS2, RPS19, GTF2H1, POLR2B, ACTN4, PAGE5, CCT6A, RUFY1, STMN1, MGRN1, EIF2S3, TKT, MX1, SMC1A, LCP1, ADAM10, AIP, TSR1, ITGAL, HNRNPA3, DDX24, SAMSN1, PSMD14, HBB, SDHB, FKBP3, PSMD11, FDFT1, ESPL1, CDC5L, KIF1A, MORF4L1, COX7A2, YWHAZ, CTTN, EIF3D, NPRL3, XRCC6, PIGT, HDAC3, COPS6, NCDN, PRRC2C, EXOC5, PRELID1, CFDP1, ATP6V0C, CIITA, IQGAP1, CTAG1A, RPS16, ERGIC3, RPL38, RPS3, SENP5, CDH3, MCM4, ACAP2, GP1BA, BANK1, TOMM70, TMED10, RPS29, CDH1, CORO1A, WDR70, DYNC1H1, HLA-A, H1-3, POU2AF1, ZNF726, DCTN2, TACC1, VPS51, ITGA6, TRIM25, TIMM50, PSMD4, ARHGDIA, VIM, PRR14L, PPP1R16B, LGALS7, RFT1, NDUFS5, SLC25A3, RPL36, NOAZFP, TPD52L1, SERPINB8, CDH19, AACS, GSN, PPFIBP1, RPS26, DSG1, BRIX1, NDUFB4, KLHL24, ZFP36L2, HSPA8, S100A16, ERMP1, UPP1, IBTK, LSS, IPO8, PIAS3, CNOT1, MAPK1IP1L, AKAP1, YARS1, PHB1, CTNNB1, UBE2D3, EFHD2, DOCK2, FLNA, SERPINF2, BIRC6, PCNA, TOR1AIP2, MALT1, G3BP1, NCKAP5L, DPEP1, TRA2B, WDR77, UTP15, RNF213, EXOC4, KIAA1549, NCOR2, EVI2A, SFN, HLA-DRA, AP2S1, H1-5, GNPAT, GADD45B, CALML5, H1-4, H1-10, PLEKHA5, DDX49, CIT, NOP53, TMPO, COPG1, ETS1, CDH23, RBMX2, RBM22, NKAP, FNDC3B, APEX1, CLTC, SNCA, RPS11, NDUFA6, GPD2, COL1A2, RAN, MICOS10, CT45A5, GNG5, NFYA, RAC2, MAP4, ARHGEF2, NDRG3, ALYREF, FAM32A

Column: mmc4.xlsx-PSMLevel-HLA-II-Unnamed_6
Genes (638): ACTB, YARS1, SELL, RPS15, NCSTN, HSPA13, ORM2, ALDH9A1, CD300A, PAK2, CALM2, IGFALS, PRELP, PPIA, HCLS1, A2M, DYNLRB1, GPI, LEPROT, COA3, HLA-A, RPL17, TAX1BP1, TMSB4Y, ARPC1B, H1-10, HP1BP3, TPP2, CCDC6, RPL7, SNX3, RPL8, NOTCH2, CCDC80, IQGAP1, HINT3, CAP2, VCP, SPTAN1, DHX9, PLIN3, HLA-DQB1, ESD, HNRNPM, VANGL1, FLNA, PSMA5, PIGT, AARS1, YWHAZ, PECAM1, TNC, PSMA4, CORO1A, HLA-DRB4, RPL31, MTHFD1, SUMO2, RTN1, HACL2, C3, PCOLCE, GLG1, PSMA3, PHLDB2, DNM2, CALU, VIRMA, FABP5, PCDH1, FNBP1, GPC2, FRG1, HLA-DPA1, OAT, INPP5D, SNRK, PF4, APOC1, GRN, ATP2B1, TRA2B, STAT1, NUP153, ACADM, MNDA, NUDC, SZRD1, ACOT13, AHNAK, MAP4, PRB3, TWSG1, ATG3, EFHD2, APOA4, PRDX2, RPS28, SERBP1, RELN, RAD23B, HCK, HMGN1, VCAN, JAK1, TTC9C, HLA-DRB1, SPATA4, FASN, CFB, RPS29, TES, ZDHHC20, RAB13, GAPDH, ATP5MC2, COL1A2, ANXA1, BLVRB, ARHGAP45, HSPA2, PON1, ATP5ME, OGN, RPL32, EEF1D, EIF4A3, CXCL10, ITFG1, NPM3, TP53, BGLAP, CD4, RPL6, RPS13, NDUFA2, RALY, XXYLT1, APOA1, CDV3, GMDS, HMGN4, TAGLN2, ADAMTS4, B4GALT1, ADAM10, RPS10, HMGN2, ARPC5, PDIA4, CEMIP2, SEH1L, H1-0, HTRA1, GPC4, ITGB2, THSD4, RPS8, POLR1D, ARHGDIA, THBS2, RPS18, ENO1, SLC29A1, SLC12A2, GPX7, SF1, HSPA8, GNB1, RPL4, RPL23, ANXA2, RPL30, C5, PRAF2, COCH, PPT1, RELT, H1-4, COL11A1, SFT2D3, HMGA1, MFSD6, UBE2D3, LNPEP, CLTC, TALDO1, CHID1, PTPRC, CFH, SERPINH1, CALCOCO2, LAPTM4A, THRAP3, HLA-B, HLA-C, ITIH4, CNBP, MAN2B1, RNF13, LDLR, P4HB, PGK1, POLDIP3, RPL10A, ICAM1, VCAM1, DDR2, GASK1B, SVEP1, FLNB, MAGED2, APLP2, CBX3, HNRNPL, ACTN4, CTSB, EIF2S2, ANKRD33B, RPS26, BMPR1A, FAH, ACSL3, RPL23A, MFF, MAP2K3, SPOCK3, SATB1, CFL1, C8B, CD72, CP, SLC7A5, NUCB1, HNRNPK, GOT2, ANXA5, FAM20C, ACTR3, CDH3, GC, DAZAP1, PLEC, HNRNPDL, TNFRSF21, HNRNPA2B1, PTMA, FUCA1, LAPTM5, VTN, RAB7A, TTR, HMGN3, C1QB, AEBP1, PRB4, PTGFRN, NOTCH1, CTSD, RBP4, SDCBP, MTMR12, WIPF1, VCL, ITGA9, SORL1, ATP2C1, FMOD, ACTG1, AIP, HBB, MLANA, MPEG1, RCSD1, RPL3, PLXNA1, GPNMB, VSIG4, DPYSL2, TNIP1, RAD23A, AGRN, FGFRL1, TMEM100, LDHA, SCARF2, CLSTN1, FKBP3, NID1, CACNA2D1, DOCK10, CHTOP, GP1BA, PLCD1, CD93, RPS3, ARHGEF2, CPVL, FERMT2, LAMP3, DMD, FRRS1, TKT, L1CAM, LPL, RBM3, FCRLA, CDH5, RPL35A, GAPDHS, HEXB, SNIP1, HLA-DMA, PCM1, KNG1, MIF, COL4A2, LGMN, NRP2, TF, RPS3A, RBM39, COL1A1, EIF5, CD74, IL2RG, NHP2, FSCN1, C6, CXCL12, MMP14, CEP72, EEF2, EIF1, TGFBI, IFNGR1, FURIN, HNRNPA3, PIGR, RRAS2, PLOD1, SNRPD3, LRG1, WHAMM, FN1, IFI30, SERPINA1, GNG5, C1QA, CHMP4A, RPL27A, COL12A1, CD44, CA2, CXCL13, VDAC2, TIMP1, MFSD8, RPS24, RABL6, SFRP2, GRINA, VPS26C, NRROS, SERPINF1, IGFBP3, CTSK, ERMP1, PYGL, SPARCL1, PEA15, VAMP8, PTBP1, DDX18, CD163, LAP3, NDRG1, SPN, CAP1, VOPP1, ARHGDIB, IGSF8, HRG, PKM, CSRP1, COL6A1, LGALS3, CAVIN2, NDFIP1, HNRNPU, ADA, TAP2, S100P, PVRIG, COL16A1, HNRNPA0, NAP1L1, CAVIN1, TNFRSF10B, CNNM3, IGFBP7, HSPB1, ACTN1, H1-5, DNAJA1, ANP32E, ADAM15, PABPC4, LEPROTL1, FTL, CCN1, HLA-DPB1, WARS1, ABI3BP, LRP1, RAN, ECE1, STOM, CRIP2, RPL13A, SRGN, ADM, CHP1, NDUFB9, ALYREF, PPBP, CAPZA2, RPS17, STATH, PXDN, CTSH, MARCKS, HGS, LAMB2, GZMK, RAB21, UBE2D2, B2M, CAPG, SLK, PLXDC2, SFRP1, ROS1, SUN2, PHB2, IGFBP4, TIMP3, FGL2, UQCRFS1, STMN1, HLA-DRA, LYN, SAP18, PHB1, ZNRD2, TTYH3, TMEM248, PTPRA, CTTN, IL10RB, SPON2, UGCG, QSOX1, LAMP1, RPL28, HLA-DQA1, NPC2, CSK, PDLIM7, NPLOC4, SGCD, ILF3, RNF149, CNGA2, RNF130, HDLBP, RPS4X, VMA21, DDX42, STX7, ELAPOR1, LNPK, GSN, ST14, PIEZO1, MBOAT7, AP1M1, GNAS, RPL36, CTSS, APOA2, LAMA4, CLU, ACTR2, GSPT1, ARSA, TSPAN3, CD81, CMAS, PCMT1, PHPT1, RNF167, HLA-G, AOAH, NEO1, JCHAIN, HNRNPC, VIM, HBA1, CCAR2, HLA-DQA2, ADIRF, HAPLN3, BZW1, APOH, RAB2A, MME, RPL18, FCRL3, PLG, MYH9, PSMD14, CALCOCO1, PARP1, CTSZ, HVCN1, CPE, IGF2R, PLXNB2, CDC42, BACE1, GM2A, RPS25, ADISSP, ARRDC3, SLC38A1, TMSB10, CANT1, PLEK, WDR91, CXCR4, HSPA1A, RAB8B, RNPS1, CAPZA1, RPL12, ITM2C, LRPPRC, LGALS7, TOMM70, ATP5MG, PGLYRP2, ST8SIA4, VARS1, MS4A1, FCMR, DDX17, LY6E, CNR2, IGFBP5, RPS7, PSAP, EHD1, ATP1B3, BIN2, LAMA5, HSPG2, SLC12A9, AHCYL2, APOB, SPINT2, KRT1, SERPINC1, PPP1R9B, SH3BGRL3, ITM2A, CD5, LYZ, RPL19, FUT8, RPS11, NONO, TLN1, TMSB4X, TOP1, FTH1, ITGA6, SERPINF2, AHSG, HP, WSCD2, TPM4, TYMP, UCHL1, USP8, HK3, SERPINB6, CXCL9, CXCR5, M6PR, F2, CDH2, CLEC11A, CTDSP1, LRPAP1, CD63, TFRC, ADIPOR1, NBR1, SQOR, RPL13, RPL7A, CELSR2, PODXL, CHST15, PELP1, COL5A2, H4C1, TGFBR2, RRM1, CD22, NUCLEOLIN, TRAF1, NDUFA7, PPP5C, VAT1, CDK1, ATIC, SERPINE2, CCT3, CSF1R, SLC1A4, LCP1, SAMHD1, GOLM1, HNRNPA1, APP, ADAM19

Column: mmc5.xlsx-Table_S4-Unnamed_1
Caption: for testis, and these genes are more likely to encode true CT antigens (Figure 6A;**Table S4**)  Table S4. Putative CT antigens supported by immunopeptidomic evidence, related to Figures 6 and S5
Genes (31): SSX4, MAGEA10, DAZL, MAGEC1, PIWIL2, CCDC62, GAGE5, SPEF2, CBY2, SPAG6, ROPN1, SPANXB1, SSX1, CSAG1, IL13RA2, SYCP1, SPA17, TDRD1, PAGE1, MAGEC2, PAGE2, SSX2, MAGEA11, MAGEB4, ACRBP, LY6K, CTAG1A, GAGE12J, GAGE12B, CT47A1, PAGE5
